Paper: PMC8296161
Source: Rummagene, which extracts columns of genes from supplementary tables. Genes are given as human symbols even where the study used another organism, and not in the table's order.

Column: ijerph-18-06358.nxml--Acronym
Caption: standard deviations were calculated for the values of the individual variables, as presented in **Table 2**  Descriptive statistics of variables (N = 405)FTTTLTTLSEXTINTSTACONAGRCTMCTFSTR
Genes (6): STATH, HSF4, TTL, EXT1, EMD, INTU
